Paper: PMC9953417
Gene lists read by software from the paper's tables and supplementary files (Rummagene). Names were converted to human gene symbols, whatever the organism studied; row order is not kept.

Column: biomolecules-13-00268.nxml--Type_of_MMPs
Caption: isoforms have been described in humans, with structural and functional differences (Table 1 and **Table 2**)  MMP substrate specificity, domain organization, and sequential similarity classification [2]CollagenasesMMP-1MMP-8MMP-13MMP-18GelatinasesMMP-2MMP-9MatrylisinMMP-7MMP-26Membrane typeMMP-14MMP-15MMP-16MMP-17MMP-24MMP-25StromelysinMMP-3MMP-10MMP-11Other MMPsMMP-12MMP-19MMP-20MMP-21MMP-22MMP-23MMP-27MMP-28
Genes (18): MMP14, MMP7, MMP26, MMP2, MMP23B, MMP10, MMP24, MMP27, MMP16, MMP9, MMP8, MMP12, MMP28, MMP20, MMP17, MMP15, MMP3, MMP13
